Source: Rummagene, which extracts columns of genes from supplementary tables. Genes are given as human symbols even where the study used another organism, and not in the table's order.

Genes (10): APOD, C4B, CCL4, CTSH, IHH, IL4I1, LILRB5, PTCH2, S100B, SDS
Column: KBIE_12_2003943.nxml--Symbol
Caption: a target gene downstream of the Hh pathway are highly expressed in the PT (**Table 1**)  Expression of a part of DEGs hierarchical clustering analysis results of PCOS group and control groupTNXAIL4I1S100BIHHAPODSDSPTCH2CTSHLILRB5CCL4C4B

Paper: PMC8810128
